Paper: PMC7966522
Source: Rummagene, which extracts columns of genes from supplementary tables. Genes are given as human symbols even where the study used another organism, and not in the table's order.

Column: Table_1.DOCX-0-Target
Caption: a viable and impactful therapeutic option (152). To this day, all 21 clinical trials (**Supplementary Table 1**)  Click here for additional data file
Genes (5): MMP2, ERBB2, CD276, BSG, CD274
